Paper: PMC10034127 (part 9 of 19)
Gene lists read by software from the paper's tables and supplementary files (Rummagene). Names were converted to human gene symbols, whatever the organism studied; row order is not kept.

Column: mmc19.xlsx-Supplementary_Table_18A-Unnamed_5; mmc19.xlsx-Supplementary_Table_18C-Unnamed_3
Genes (714): AARSD1, AASDHPPT, ABCB11, ABCC4, ABCF1, ABHD17A, ACBD5, ACIN1, ACTN1, ACTN4, ACTR2, ACTR5, ADO, AFF1, AGO1, AGO2, AGRN, AHCTF1, AHNAK, AIFM2, AIP, AK2, AKAP17A, AKAP8, AKAP9, AKR1A1, ALDH3A2, ALKBH1, ALKBH7, AMER1, AMPD2, ANK3, ANKRD22, ANKRD49, ANKRD54, ANLN, ANP32B, ANXA11, ANXA2, AP3B1, AP4S1, AP5B1, APEH, APLP2, APOBEC3B, APPL1, ARGLU1, ARHGAP1, ARHGAP18, ARHGAP29, ARHGEF16, ARHGEF2, ARID2, ARL15, ARL3, ARL6IP4, ARMC9, ASAP2, ASCC3, ASPM, ATAD1, ATIC, ATL2, ATOX1, ATP6V1B2, ATP6V1E1, AVEN, BCAP31, BCKDK, BCL2L13, BCLAF1, BLOC1S2, BMS1, BNIP1, BPIFB1, BRD10, BRD7, BTF3L4, BUB1B, C1orf52, C2orf15, C5orf22, C6orf132, CAB39, CACUL1, CAD, CAMKK1, CAMLG, CAP2, CAPNS1, CASP2, CBR3, CBX4, CBX8, CC2D1A, CCDC134, CCDC137, CCDC47, CCDC51, CCDC88A, CCNA2, CCNL2, CCT4, CD9, CDC42, CDC5L, CDCA3, CDK11B, CDK12, CDK9, CELF1, CEP131, CEP55, CEP57, CEP85, CERK, CERS1, CGN, CHCHD2, CHERP, CHMP1A, CHMP7, CHRAC1, CHST14, CHTOP, CISD1, CISD2, CKAP4, CLIC1, CLIC6, CLNS1A, CLPB, CLTC, CNDP2, CNEP1R1, CNIH4, CNOT1, COBLL1, COG3, COG8, COL1A1, COMMD8, COMMD9, COPB2, COPS3, COPS4, CORO1C, CPSF1, CPSF2, CPSF6, CPSF7, CRELD1, CRYZ, CSE1L, CSNK1G1, CSNK2A1, CTCF, CTNNA1, CTNNAL1, CTNNBL1, CUL3, CYB5R1, CYP2U1, DAG1, DCAF7, DCTN1, DCTN2, DDX23, DDX46, DEF6, DGAT1, DGCR8, DHRS13, DHRS7, DHX38, DHX8, DMTN, DNAJA3, DNAJC5, DNALI1, DNM2, DNPEP, DOCK7, DOCK9, DOLPP1, DSCC1, DSG1, DTWD2, DTYMK, DVL3, E2F4, ECH1, EGLN1, EHMT1, EIF3A, EIF3G, EIF4G1, EIF5B, ELMO3, ELMOD2, ELP2, EML2, ENDOD1, ENGASE, ENOSF1, EPHX4, ERAP1, ERCC3, ERLIN2, ERO1A, ERP44, ESD, ESRP2, ESYT1, ETAA1, ETV6, EXOC8, FAHD2A, FAM114A1, FAM120A, FAM50A, FAM76B, FAU, FBN2, FBXW4, FH, FIP1L1, FLYWCH2, FNTA, FOXM1, FRMD8, FTSJ3, FXYD6, GABARAPL2, GABPA, GART, GBA2, GCC2, GCFC2, GCNT1, GINS1, GINS3, GIT2, GLOD4, GMNN, GMPPA, GNA11, GNAI2, GNAQ, GNB1, GNB1L, GNPAT, GOLGA4, GOLGA7, GOLGA8O, GOSR1, GPATCH1, GPHN, GPN1, GPRC5C, GRHPR, GRK6, GSTO1, GSTT2B, GTF2E1, GTF3C1, GTF3C3, GTPBP1, GYS1, HACL1, HACL2, HAGH, HAT1, HCCS, HDAC10, HEBP1, HELB, HELLS, HERC2, HGD, HINT1, HINT3, HNRNPM, HNRNPU, HOOK2, HOXB7, HPCAL1, HSD17B10, HSPB1, HSPH1, HTATIP2, HYOU1, HYPK, IAH1, ICE2, ICOSLG, IDE, IDH3A, IFRD1, IFT140, IFT56, IGF2BP3, IGHMBP2, IKBKB, INCENP, INIP, IPO13, IPO8, IQGAP1, IRAK4, KANK1, KANSL1, KAT7, KIAA0753, KIAA1143, KIAA1217, KIAA2013, KIF23, KLC2, KMT2E, KPNA1, KRABD3, LACTB, LAMB2, LAMB3, LAMTOR5, LAPTM4A, LARP1, LARP7, LETM1, LGALS3, LIAS, LIMCH1, LMAN2L, LMNA, LMNB1, LRPPRC, LRRC59, LSM5, LTA4H, LTBP4, LYPLA2, LYSMD2, MAGT1, MAP4K4, MAP7D2, MAPRE1, MCCC1, MCM6, MDH1, MED15, MED25, MEN1, MEPCE, METAP1D, METTL1, METTL2B, MFAP1, MIER3, MIS12, MKNK1, MPI, MPRIP, MRFAP1, MRPL15, MRPL19, MRPL23, MRPS11, MRPS18A, MRPS18B, MRPS18C, MRPS23, MRPS5, MRRF, MSL1, MSX1, MT-ND6, MTAP, MTERF3, MTHFS, MTOR, MVB12A, MVD, MYG1, MYL6B, MYO5A, MYOF, NAA20, NAE1, NAMPT, NAPB, NAPG, NARF, NCEH1, NCK1, NDUFA13, NDUFA8, NDUFA9, NDUFAF1, NDUFAF2, NDUFAF3, NDUFS6, NELFA, NEURL4, NFATC2IP, NFIC, NHERF2, NHP2, NIFK, NIPBL, NIT1, NKAP, NONO, NOP2, NOP9, NPLOC4, NR2F6, NRAS, NSRP1, NUDC, NUDT16, NUDT21, NUDT5, NUF2, NUMA1, NUP54, NXF1, OBSL1, ODC1, OFD1, OGDH, OSBPL9, OTUD5, PABPN1, PAFAH1B2, PAIP2, PAK2, PAN2, PAN3, PAPOLA, PAPOLG, PAPSS2, PARP1, PATZ1, PAX6, PAXBP1, PBRM1, PCSK9, PCYT1A, PDIA5, PDLIM1, PDS5A, PDXK, PDZD8, PEA15, PET100, PFDN6, PFKFB2, PHAX, PHC3, PHKB, PIBF1, PIGS, PIR, PLBD2, PLCB3, PLD3, PLRG1, PLS1, PMPCA, PNN, PNP, POLA2, POLE, POLE4, POLR2A, PPCS, PPIG, PPM1H, PPP1R3D, PPP2CA, PPP2CB, PPP2R5A, PPP5C, PREPL, PRKD3, PRKRIP1, PRMT7, PRP4K, PRPF18, PRPF40A, PRPSAP1, PRRC1, PSMC1, PSMG2, PSPC1, PTBP1, PTGES2, PTGES3, PTTG1, PUF60, PUM1, RAB2A, RAB3GAP2, RAB5C, RAD17, RAD21, RAD23A, RAD50, RALA, RALGAPB, RALGPS2, RAP1A, RAP2C, RAPH1, RASAL2, RAVER1, RBM15, RBM17, RBM25, RBM39, RBM7, RBX1, RCCD1, RECQL, REEP4, REXO2, RFC1, RGPD8, RHOD, RHOT2, RHOU, RILPL2, RNF181, RNF187, RNF34, RNPEP, RPA2, RPA3, RPL13, RPL19, RPL38, RPRD1A, RPS21, RPS23, RPS27A, RPUSD4, RRAGD, RSBN1, RTCA, RTN1, RUFY1, RWDD1, RWDD4, S100A13, S100A2, S100A4, SACK1H, SAE1, SAFB, SAFB2, SAP30BP, SAPCD2, SART1, SBDS, SCAF8, SDAD1, SDCBP, SERBP1, SERF2, SET, SH3BP1, SH3BP4, SKIC2, SKIC8, SLC17A5, SLC19A1, SLC23A2, SLC4A1AP, SLC7A5, SLTM, SMARCA5, SMARCB1, SMARCC1, SMPD4, SMS, SMURF2, SNAPC3, SNRNP40, SNRPD1, SNX1, SNX3, SON, SPG21, SPINT2, SPR, SPRYD7, SREBF2, SREK1, SREK1IP1, SRRM2, STAU2, STX7, STX8, STXBP2, STXBP3, SUB1, SUGT1, SUPT6H, SYAP1, SYMPK, TAF5L, TAGLN2, TAX1BP1, TBCD, TBL1XR1, TDRKH, TEAD1, TEFM, TERF1, TES, TFE3, TFIP11, THEM4, THOP1, TIGAR, TIMM8A, TJAP1, TJP1, TK1, TLCD1, TMA16, TMEM109, TMEM222, TMF1, TNFRSF10B, TOMM40, TOP2B, TOR1AIP1, TPI1, TPM1, TPP2, TRAF2, TRAF7, TRAPPC13, TRAPPC9, TRMT1L, TRUB1, TSN, TSPAN14, TSPAN3, TSSC4, TTC21B, TTF2, TTI1, TWSG1, TXNL4B, TYSND1, UAP1, UBA1, UBA6, UBE2F, UBE2W, UBE3B, UBIAD1, UBL7, UBR7, UBTF, UCK2, UCKL1, ULBP3, UMPS, UPF3B, UPRT, UQCC1, UQCRC1, URB2, USP14, USP33, USP36, USP47, UTP6, VASP, VCP, VPS37A, VPS4A, VWA3B, WBP4, WDHD1, WDR26, WDR33, WDR55, WFS1, XIAP, XPR1, XRN1, XRN2, YIPF3, YIPF4, YOD1, YWHAZ, ZC3H18, ZFYVE26, ZMYM2, ZMYM4, ZNF143, ZNF326, ZNF512B, ZNF629, ZNF654, ZNF669, ZNF768, ZNHIT6, ZSCAN16

Column: mmc19.xlsx-Supplementary_Table_18A-Unnamed_6; mmc19.xlsx-Supplementary_Table_18D-Unnamed_2; mmc19.xlsx-Supplementary_Table_18D-Unnamed_3
Genes (181): ABHD14B, ACSL1, ADPGK, AHSA1, AKAP12, AP3D1, ARMC6, ATP6V1C1, ATP6V1F, ATP6V1H, B3GNT2, BAG6, BIRC5, BLVRA, CA2, CALD1, CCDC174, CCNB2, CCT5, CCT6A, CDK1, CHEK2, CHMP1B, CHMP2B, CLUH, COL4A1, COPS6, CTDSPL2, CUEDC2, CUL4A, CWC22, CYGB, DDA1, DESI1, DIAPH3, DLG5, DNAJC7, DNAL1, DPH5, DPY19L1, DUT, EAF1, EIF5A2, EIF6, ENY2, EPB41, EPHB2, ERLIN1, FADS2, FAM193A, FARSB, FYTTD1, GID8, GLT8D2, GPD1L, GPT2, GRB2, HEATR1, HEATR6, HK2, HLTF, HSP90AB1, HSPA2, HSPA8, IGBP1, IGF2BP2, ILK, IQGAP2, IRF2BPL, IRGQ, ISYNA1, ITPKA, KCTD10, KLC3, KXD1, LACTB2, LCP1, LDLR, LENG8, LIPA, LMNB2, LRWD1, LSS, MAGOHB, MAP1LC3B, MAP3K1, MAPK1, MAPK7, MAT2A, MYO5C, NAA15, NAA50, NCK2, NKTR, NR2C2AP, NSDHL, NT5DC2, NT5DC3, OCRL, OGFOD1, P3H4, PALLD, PDCD10, PDLIM5, PDLIM7, PDS5B, PES1, PHF10, PHF12, PJA1, PLCB1, PLEKHG5, PNKP, PNO1, POLE2, POLE3, POMK, PPID, PPIF, PPP1R13L, PPP2R1A, PPP2R1B, PPP6R3, PRIM1, PTP4A1, PTPN1, PTPRJ, PTRH2, RAB12, RANBP6, RCC1, RNGTT, RPS24, RPS7, S100A6, SAAL1, SASH1, SBNO1, SCYL2, SDHAF3, SKA3, SLC39A14, SMARCA2, SMNDC1, SRBD1, SRM, STAG2, STIP1, STX17, STX3, STXBP4, TBC1D15, TCAF1, THOC3, TMEM214, TMEM41A, TMX2, TOM1L2, TRIM33, TRMT112, TRMT61B, TRPT1, TSPAN2, TTC19, TXNDC9, UBE2E1, UBE2G1, UBL5, UNC45A, UQCC3, USP1, VANGL1, VAPB, VASN, VBP1, VPS25, VRK1, WDR37, XAB2, ZWINT, ZYX

Column: mmc19.xlsx-Supplementary_Table_18B-Unnamed_2
Genes (1077): AAGAB, AAMP, AARS2, AASS, ABCC1, ABHD16A, ABHD5, ABR, ACAT2, ACLY, ACOT4, ACOX1, ACSL3, ACTR3B, ADA, ADAM9, ADAP2, ADD1, ADD3, ADGRG1, ADIPOR1, ADSL, AFAP1L2, AGPAT1, AGPAT2, AGPAT5, AIRIM, AK3, AK6, AKAP1, AKT1, ALDH18A1, ALDH1L2, ALDOA, ALKBH5, ALKBH8, ANAPC4, ANKHD1-EIF4EBP3, ANKRD27, AP1M1, AP1M2, AP3S1, AP5S1, APAF1, APEX2, APOB, APOOL, AQR, ARAP1, ARF6, ARFGEF1, ARHGAP17, ARHGAP19, ARHGAP5, ARID1B, ARID3A, ARIH2, ARL1, ARL2BP, ARPC1A, ARPP19, AS3MT, ASF1A, ASH2L, ASNS, ASXL1, ATF7, ATG16L1, ATG3, ATG4B, ATG7, ATP6V0D1, ATP7B, ATP8B1, ATRN, ATRX, ATXN10, ATXN7L3B, AVL9, BAG1, BAG4, BAIAP2L1, BANF1, BCL2L1, BCL2L12, BCL7B, BDH1, BICD1, BIN3, BLM, BLTP2, BLVRB, BMPR1A, BRAT1, BRD3, BRD8, BRF1, BSDC1, BTBD1, BTBD2, BUB3, BYSL, C11orf68, C17orf75, C2CD2, C2CD5, C3orf38, C4orf33, C6orf120, C9orf78, CA13, CABLES2, CAMK1, CAMK2D, CAPN6, CAPRIN1, CAPS, CARM1, CASD1, CASKIN2, CASP6, CASP8, CAV1, CBX5, CCAR2, CCDC12, CCDC43, CCDC91, CCNDBP1, CCNT1, CCT3, CD109, CD44, CD46, CD47, CDC123, CDC34, CDC42BPA, CDC45, CDCA8, CDIPT, CDK16, CDK4, CDK5, CDK5RAP3, CEBPB, CEBPZ, CENPH, CENPU, CEP78, CERCAM, CETN3, CFAP20, CHAF1B, CHCHD4, CHEK1, CHM, CHMP2A, CHMP3, CHMP4C, CHMP5, CHORDC1, CHPF2, CHUK, CINP, CKB, CKS1B, CLCN5, CLDN1, CLPTM1L, CLPX, CLSPN, CMPK1, CNBP, CNKSR1, CNN3, CNOT10, CNOT6, CNTN1, COA7, COASY, COG4, COL4A3, COL6A1, COL6A2, COL9A2, COMT, COPG2, COPS5, COPS7A, COQ6, COQ9, CORO1B, CPE, CPSF3, CPTP, CRABP2, CRADD, CSK, CSNK1G3, CSRP1, CSTF3, CTF1, CTSB, CTSH, CTSZ, CTU2, CUL1, CWC27, CXorf38, DAB2IP, DBT, DCAF11, DCAKD, DCBLD1, DCDC2, DCPH1, DCUN1D1, DDB1, DDR1, DDT, DDX19A, DDX39B, DDX4, DDX42, DDX43, DDX47, DEK, DENND4C, DERL1, DESI2, DGKE, DHCR24, DHRS2, DIAPH2, DIP2B, DIS3, DIS3L, DIS3L2, DLG1, DMXL1, DNA2, DNAAF5, DNAJA1, DNAJA2, DNAJA4, DNAJB1, DNAJC30, DOHH, DOK7, DPYSL4, DSG2, DSTN, DTWD1, DUS2, DUSP3, DYNLL1, DYNLL2, DYNLRB1, DYNLT3, EARS2, ECD, EDC3, EDF1, EDRF1, EEF1B2, EEF1D, EEF1G, EEF2, EEF2K, EFNB1, EHBP1, EHHADH, EIF1AD, EIF2B1, EIF2B2, EIF2B3, EIF3F, EIF3J, EIF3K, EIF3L, EIF4A3, EIF4EBP1, EIF4ENIF1, EIF4G2, ELAC2, ELL, ELP4, EMC1, EML4, ENO1, ENPP1, ENTPD5, EPCAM, EPDR1, EPHA2, EPHA5, EPHB4, EPM2AIP1, EPN1, EPN2, ERCC2, ERCC4, ERF, ERGIC2, ERH, ERMP1, ERO1B, ESYT2, ETF1, EXOC4, EXOSC10, EXOSC2, EXOSC3, EXOSC5, EXOSC6, EXOSC7, EXOSC8, EXOSC9, FAAH, FABP5, FADD, FAF1, FAM120B, FANCA, FANCB, FANCG, FARP1, FARP2, FARSA, FASTKD1, FBXL18, FBXL20, FBXO2, FBXO28, FBXO3, FBXO30, FBXO9, FCHO2, FDXR, FGD4, FHOD1, FIS1, FITM2, FKBP15, FKBP1A, FKBP3, FKBP7, FLAD1, FLCN, FLNB, FLVCR1, FN3K, FOXJ2, FOXK1, FPGS, FPGT, FRAS1, FRG1, FRMPD3, FSCN1, FTO, FUBP1, FUCA2, FUOM, FYCO1, G6PD, GAK, GAMT, GATAD2B, GATB, GBF1, GBP1, GCAT, GCLC, GDI1, GEMIN8, GET4, GFER, GGCX, GHDC, GIPC1, GJA1, GLS2, GNA12, GNAI1, GNAI3, GNG10, GNG12, GNL3L, GOLM1, GOPC, GORAB, GOT1, GPAT3, GPAT4, GPCPD1, GPX8, GRAMD1A, GRB10, GSKIP, GSN, GSPT1, GSR, GSTM2, GSTM3, GTF2A1, GTF2A2, GTF2E2, GTPBP2, GTPBP3, HABP4, HACD4, HARS2, HAUS5, HCFC1, HCFC2, HDAC2, HEATR3, HECTD4, HJURP, HMG20A, HMGB2, HMGN1, HMGN2, HMGN3, HMOX1, HPS5, HS6ST1, HSP90AA1, HSPD1, HSPE1, HUS1, HYCC2, IBA57, IDH1, IGLL5, IK, INA, INPP1, INPP5K, INTS1, INTS10, INTS15, INTS2, INTS4, IPO4, ISCA1, ITGA2, ITPR2, JAG1, KAT2B, KATNA1, KATNBL1, KBTBD4, KBTBD7, KBTBD8, KDM1A, KGD4, KIF1A, KIF21A, KIF2C, KIF3B, KLC1, KLHL14, KMT2B, KPNA3, KRT19, LAD1, LAMC2, LANCL1, LBR, LEPROT, LGALS8, LIMS1, LPCAT1, LPCAT2, LPCAT4, LRPAP1, LRRC40, LRRC8A, LRRFIP1, LSM14B, LSM4, LZIC, MAD2L1BP, MADD, MAFG, MALT1, MAP1B, MAP4, MAP4K2, MAPK8, MAPKAPK2, MAPRE2, MAPT, MARK1, MARS2, MBD2, MBD3, MBOAT7, MBP, MCAM, MCM3AP, MCM7, MDH2, MDN1, ME1, MEA1, MED13L, MED26, MED30, MED4, MED8, MEGF9, METTL17, METTL3, MFN1, MFN2, MGAT1, MGRN1, MIA3, MINK1, MINPP1, MIS18A, MKRN2, MLF2, MMAA, MMACHC, MMP14, MMS22L, MOB1B, MOCS2, MON2, MORC3, MOSPD2, MOXD1, MPV17L2, MRPL10, MRPL12, MRPS2, MRPS27, MRPS28, MRPS34, MSH6, MSMO1, MSN, MT1F, MT1X, MTA1, MTFR1L, MTHFD1L, MTHFD2, MTHFSD, MTMR1, MTMR10, MTMR6, NAA10, NAA16, NAA25, NAA35, NABP2, NAGK, NAP1L5, NAT14, NBEA, NCAPD3, NCAPG2, NCAPH, NCAPH2, NCDN, NCKAP1, NCKAP5L, NCOA1, NCOA7, NDST1, NDUFB10, NDUFB11, NDUFB5, NEK7, NEXN, NF2, NFATC2, NFU1, NFYB, NHSL1, NHSL3, NIPSNAP1, NIT2, NLE1, NLN, NMRAL1, NOC2L, NOL11, NOL9, NOP14, NOS1AP, NOTCH2, NOVA1, NPC1L1, NPM3, NR3C1, NRBP1, NRGN, NTPCR, NUDCD1, NUP155, NUS1, NUSAP1, OAT, OCLN, OGG1, OMA1, OPHN1, ORC2, ORC4, ORC5, OSBPL11, OSBPL2, OSBPL8, OSTM1, OTUB1, OTUD6B, OXA1L, OXLD1, PAK4, PARN, PARP4, PARVA, PATL1, PBLD, PCBP2, PCDHB11, PCID2, PCK2, PCNA, PDCD2, PDCD2L, PDCD4, PDIA6, PDPK1, PDRG1, PEX1, PEX5, PFDN1, PFKM, PFN2, PGM3, PHF20L1, PHLDA3, PICALM, PIEZO1, PIGN, PIGU, PIH1D1, PIK3R1, PITHD1, PKM, PKMYT1, PLAA, PLCG1, PLEKHA1, PLEKHA2, PLOD1, PLS3, PM20D2, PML, PNPO, POLA1, POLD1, POLDIP2, POLR2B, POLR2J, POLR2L, POLR3F, POLRMT, POM121, POMP, POP5, PPME1, PPP1R1B, PPP1R2, PPP1R7, PPP2R5E, PPP3CA, PPP6C, PRADC1, PRDX5, PRDX6, PRKAA1, PRKAB1, PRKAG1, PRKAR1A, PRKAR2A, PRKAR2B, PRKD2, PROM1, PRPF6, PRR11, PRR12, PRR15, PSAT1, PSMB1, PSMC3IP, PSMC6, PSMD2, PSMD3, PTBP2, PTPN11, PTPN2, PTPRF, PTRH1, PUM2, PUS7, PXMP4, PYCR2, PYGO2, QSER1, R3HCC1, R3HDM4, RAB11FIP1, RAB13, RAB17, RAB18, RAB1A, RAB21, RAB27B, RAB29, RAB32, RAB34, RAB39A, RAB3GAP1, RAB3IP, RABEPK, RABGAP1, RABGGTA, RAD18, RAD51AP1, RAD51C, RAF1, RANBP2, RANBP3, RANBP9, RANGAP1, RAP1GAP, RAPGEF5, RAPGEF6, RBL2, RBM33, RBM42, RBM5, RBMS2, RBPJ, RCL1, RCOR3, RDH10, REM1, RFK, RFX5, RHEB, RHOC, RIMOC1, RIOK2, RMI1, RMI2, RMND5A, RNASEL, RNASET2, RNF114, RNF14, RNF5, ROMO1, RPAP1, RPAP3, RPIA, RPL22, RPL22L1, RPL23, RPL36A, RPL37A, RPL7L1, RPLP1, RPS10, RPS11, RPS13, RPS15A, RPS16, RPS17, RPS19, RPS19BP1, RPS2, RPS20, RPS25, RPS3, RPS3A, RPS5, RPS6, RPS6KA1, RPS6KA3, RPS6KA4, RPS6KB2, RPS8, RPSA, RPTOR, RREB1, RRM1, RRP1, RRP36, RSPRY1, RTF1, RUNDC1, S100A10, SACK1B, SACK1G, SAR1A, SARAF, SARS2, SCAF4, SCD, SCFD2, SCPEP1, SDC1, SDC3, SDF2, SEC11A, SEC13, SEC23B, SEC24C, SEMA3B, SEMA4B, SENP6, SEPTIN9, SESN2, SETD3, SF1, SF3A1, SF3A2, SF3A3, SF3B1, SFT2D3, SFXN1, SFXN2, SGSM3, SGTA, SH3BP5L, SH3D19, SH3KBP1, SHPRH, SHROOM3, SHTN1, SIRT6, SKP2, SLC12A2, SLC12A7, SLC16A3, SLC1A5, SLC25A11, SLC25A22, SLC27A1, SLC30A7, SLC35B1, SLC36A4, SLC7A1, SLC7A6, SLC7A6OS, SLC9A1, SLC9A6, SMAD4, SMARCA1, SMARCAD1, SMCR8, SMG8, SNAP23, SNAP29, SNCA, SNTB1, SNTB2, SNX10, SNX12, SNX7, SORL1, SPAG5, SPAG7, SPAST, SPC24, SPCS1, SPCS2, SPCS3, SPIN3, SPRY4, SPTBN1, SPTLC1, SPTLC2, SPTY2D1, SRCAP, SRD5A3, SREBF1, SRFBP1, SRP54, SS18, STAM2, STAT2, STK3, STK38, STX12, STX2, SUCO, SUGP2, SUN2, SYF2, SYNJ2BP-COX16, TAB2, TAF11, TAF6L, TARBP1, TARDBP, TATDN1, TAX1BP3, TBC1D13, TBC1D2, TBC1D22B, TBCA, TBP, TBPL1, TCP1, TDP2, TELO2, TERF2IP, TFCP2, TFRC, TGFBR2, TGOLN2, TGS1, THEM6, THNSL1, THSD7B, THUMPD1, TIMELESS, TIMM13, TIMM17A, TM7SF3, TMCC1, TMCO1, TMCO4, TMCO6, TMED1, TMEM167A, TMEM209, TMEM41B, TMEM65, TMEM87A, TMPRSS2, TMSB4X, TMTC1, TMTC3, TMX3, TNFAIP8, TNFRSF10A, TNK1, TOMM34, TONSL, TOP3A, TOR3A, TPD52L1, TPP1, TPT1, TRA2B, TRABD, TRADD, TRAFD1, TRAP1, TRIM27, TRIM3, TRIM4, TRIO, TRMT10C, TRMT2A, TRMT5, TRNT1, TSC2, TSC22D2, TSEN54, TSPAN13, TTC13, TTPAL, TUBA1A, TWF2, TXNDC5, TXNL4A, TXNRD2, TYK2, TYW1, UBAC1, UBAP1, UBE2B, UBE2D4, UBE2L3, UBE2M, UBE2O, UBE2Q1, UBE2R2, UBE2S, UBE2T, UBN1, UBP1, UBR4, UBXN2B, UBXN6, UBXN7, UBXN8, UCHL5, UFL1, UGT8, UNC13B, UPP1, UQCRH, URGCP, URM1, USP11, USP13, USP15, USP22, USP39, USP9X, UTP14A, UTRN, VAMP7, VAV2, VCPIP1, VDAC1, VDAC2, VDAC3, VEZT, VHL, VMA22, VPS13A, VPS18, VPS26A, VPS39, VPS41, VRK2, VRK3, VWA8, VWF, WBP2, WDR20, WDR45B, WDR7, WDR82, WDSUB1, WNK3, WNT11, WRAP53, WRNIP1, XPO4, XRCC6, YEATS4, YIPF2, YIPF5, YY1AP1, ZBED3, ZBTB40, ZC3HAV1, ZC3HC1, ZDHHC17, ZFP36L2, ZFYVE21, ZNF277, ZNF446, ZNF598, ZNF614, ZNF618, ZNF703, ZNG1B, ZNHIT2, ZPR1, ZZEF1

Column: mmc19.xlsx-Supplementary_Table_18C-Unnamed_2
Genes (713): AARSD1, AASDHPPT, ABCB11, ABCC4, ABCF1, ABHD17A, ACBD5, ACIN1, ACTN1, ACTN4, ACTR2, ACTR5, ADO, AFF1, AGO1, AGO2, AGRN, AHCTF1, AHNAK, AIFM2, AIP, AK2, AKAP17A, AKAP8, AKAP9, AKR1A1, ALDH3A2, ALKBH1, ALKBH7, AMER1, AMPD2, ANK3, ANKRD22, ANKRD49, ANKRD54, ANLN, ANP32B, ANXA11, ANXA2, AP3B1, AP4S1, AP5B1, APEH, APLP2, APOBEC3B, APPL1, ARGLU1, ARHGAP1, ARHGAP18, ARHGAP29, ARHGEF16, ARHGEF2, ARID2, ARL15, ARL3, ARL6IP4, ARMC9, ASAP2, ASCC3, ASPM, ATAD1, ATIC, ATL2, ATOX1, ATP6V1B2, ATP6V1E1, AVEN, BCAP31, BCKDK, BCL2L13, BCLAF1, BLOC1S2, BMS1, BNIP1, BPIFB1, BRD10, BRD7, BTF3L4, BUB1B, C1orf52, C2orf15, C5orf22, C6orf132, CAB39, CACUL1, CAD, CAMKK1, CAMLG, CAP2, CAPNS1, CASP2, CBR3, CBX4, CBX8, CC2D1A, CCDC134, CCDC137, CCDC47, CCDC51, CCDC88A, CCNA2, CCNL2, CCT4, CD9, CDC42, CDC5L, CDCA3, CDK11B, CDK12, CDK9, CELF1, CEP131, CEP55, CEP57, CEP85, CERK, CERS1, CGN, CHCHD2, CHERP, CHMP1A, CHMP7, CHRAC1, CHST14, CHTOP, CISD1, CISD2, CKAP4, CLIC1, CLIC6, CLNS1A, CLPB, CLTC, CNDP2, CNEP1R1, CNIH4, CNOT1, COBLL1, COG3, COG8, COL1A1, COMMD8, COMMD9, COPB2, COPS3, COPS4, CORO1C, CPSF1, CPSF2, CPSF6, CPSF7, CRELD1, CRYZ, CSE1L, CSNK1G1, CSNK2A1, CTCF, CTNNA1, CTNNAL1, CTNNBL1, CUL3, CYB5R1, CYP2U1, DAG1, DCAF7, DCTN1, DCTN2, DDX23, DDX46, DEF6, DGAT1, DGCR8, DHRS13, DHRS7, DHX38, DHX8, DMTN, DNAJA3, DNAJC5, DNALI1, DNM2, DNPEP, DOCK7, DOCK9, DOLPP1, DSCC1, DSG1, DTWD2, DTYMK, DVL3, E2F4, ECH1, EGLN1, EHMT1, EIF3A, EIF3G, EIF4G1, EIF5B, ELMO3, ELMOD2, ELP2, EML2, ENDOD1, ENGASE, ENOSF1, EPHX4, ERAP1, ERCC3, ERLIN2, ERO1A, ERP44, ESD, ESRP2, ESYT1, ETAA1, ETV6, EXOC8, FAHD2A, FAM114A1, FAM120A, FAM50A, FAM76B, FAU, FBN2, FBXW4, FH, FIP1L1, FLYWCH2, FNTA, FOXM1, FRMD8, FTSJ3, FXYD6, GABARAPL2, GABPA, GART, GBA2, GCC2, GCFC2, GCNT1, GINS1, GINS3, GIT2, GLOD4, GMNN, GMPPA, GNA11, GNAI2, GNAQ, GNB1, GNB1L, GNPAT, GOLGA4, GOLGA7, GOLGA8O, GOSR1, GPATCH1, GPHN, GPN1, GPRC5C, GRHPR, GRK6, GSTO1, GSTT2B, GTF2E1, GTF3C1, GTF3C3, GTPBP1, GYS1, HACL1, HACL2, HAGH, HAT1, HCCS, HDAC10, HEBP1, HELB, HELLS, HERC2, HGD, HINT1, HINT3, HNRNPM, HNRNPU, HOOK2, HOXB7, HPCAL1, HSD17B10, HSPB1, HSPH1, HTATIP2, HYOU1, HYPK, IAH1, ICE2, ICOSLG, IDE, IDH3A, IFRD1, IFT140, IFT56, IGF2BP3, IGHMBP2, IKBKB, INCENP, INIP, IPO13, IPO8, IQGAP1, IRAK4, KANK1, KANSL1, KAT7, KIAA0753, KIAA1143, KIAA1217, KIAA2013, KIF23, KLC2, KMT2E, KPNA1, KRABD3, LACTB, LAMB2, LAMB3, LAMTOR5, LAPTM4A, LARP1, LARP7, LETM1, LGALS3, LIAS, LIMCH1, LMAN2L, LMNA, LMNB1, LRPPRC, LRRC59, LSM5, LTA4H, LTBP4, LYPLA2, LYSMD2, MAGT1, MAP4K4, MAP7D2, MAPRE1, MCCC1, MCM6, MDH1, MED15, MED25, MEN1, MEPCE, METAP1D, METTL1, METTL2B, MFAP1, MIER3, MIS12, MKNK1, MPI, MPRIP, MRFAP1, MRPL15, MRPL19, MRPL23, MRPS11, MRPS18A, MRPS18B, MRPS18C, MRPS23, MRPS5, MRRF, MSL1, MSX1, MTAP, MTERF3, MTHFS, MTOR, MVB12A, MVD, MYG1, MYL6B, MYO5A, MYOF, NAA20, NAE1, NAMPT, NAPB, NAPG, NARF, NCEH1, NCK1, NDUFA13, NDUFA8, NDUFA9, NDUFAF1, NDUFAF2, NDUFAF3, NDUFS6, NELFA, NEURL4, NFATC2IP, NFIC, NHERF2, NHP2, NIFK, NIPBL, NIT1, NKAP, NONO, NOP2, NOP9, NPLOC4, NR2F6, NRAS, NSRP1, NUDC, NUDT16, NUDT21, NUDT5, NUF2, NUMA1, NUP54, NXF1, OBSL1, ODC1, OFD1, OGDH, OSBPL9, OTUD5, PABPN1, PAFAH1B2, PAIP2, PAK2, PAN2, PAN3, PAPOLA, PAPOLG, PAPSS2, PARP1, PATZ1, PAX6, PAXBP1, PBRM1, PCSK9, PCYT1A, PDIA5, PDLIM1, PDS5A, PDXK, PDZD8, PEA15, PET100, PFDN6, PFKFB2, PHAX, PHC3, PHKB, PIBF1, PIGS, PIR, PLBD2, PLCB3, PLD3, PLRG1, PLS1, PMPCA, PNN, PNP, POLA2, POLE, POLE4, POLR2A, PPCS, PPIG, PPM1H, PPP1R3D, PPP2CA, PPP2CB, PPP2R5A, PPP5C, PREPL, PRKD3, PRKRIP1, PRMT7, PRP4K, PRPF18, PRPF40A, PRPSAP1, PRRC1, PSMC1, PSMG2, PSPC1, PTBP1, PTGES2, PTGES3, PTTG1, PUF60, PUM1, RAB2A, RAB3GAP2, RAB5C, RAD17, RAD21, RAD23A, RAD50, RALA, RALGAPB, RALGPS2, RAP1A, RAP2C, RAPH1, RASAL2, RAVER1, RBM15, RBM17, RBM25, RBM39, RBM7, RBX1, RCCD1, RECQL, REEP4, REXO2, RFC1, RGPD8, RHOD, RHOT2, RHOU, RILPL2, RNF181, RNF187, RNF34, RNPEP, RPA2, RPA3, RPL13, RPL19, RPL38, RPRD1A, RPS21, RPS23, RPS27A, RPUSD4, RRAGD, RSBN1, RTCA, RTN1, RUFY1, RWDD1, RWDD4, S100A13, S100A2, S100A4, SACK1H, SAE1, SAFB, SAFB2, SAP30BP, SAPCD2, SART1, SBDS, SCAF8, SDAD1, SDCBP, SERBP1, SERF2, SET, SH3BP1, SH3BP4, SKIC2, SKIC8, SLC17A5, SLC19A1, SLC23A2, SLC4A1AP, SLC7A5, SLTM, SMARCA5, SMARCB1, SMARCC1, SMPD4, SMS, SMURF2, SNAPC3, SNRNP40, SNRPD1, SNX1, SNX3, SON, SPG21, SPINT2, SPR, SPRYD7, SREBF2, SREK1, SREK1IP1, SRRM2, STAU2, STX7, STX8, STXBP2, STXBP3, SUB1, SUGT1, SUPT6H, SYAP1, SYMPK, TAF5L, TAGLN2, TAX1BP1, TBCD, TBL1XR1, TDRKH, TEAD1, TEFM, TERF1, TES, TFE3, TFIP11, THEM4, THOP1, TIGAR, TIMM8A, TJAP1, TJP1, TK1, TLCD1, TMA16, TMEM109, TMEM222, TMF1, TNFRSF10B, TOMM40, TOP2B, TOR1AIP1, TPI1, TPM1, TPP2, TRAF2, TRAF7, TRAPPC13, TRAPPC9, TRMT1L, TRUB1, TSN, TSPAN14, TSPAN3, TSSC4, TTC21B, TTF2, TTI1, TWSG1, TXNL4B, TYSND1, UAP1, UBA1, UBA6, UBE2F, UBE2W, UBE3B, UBIAD1, UBL7, UBR7, UBTF, UCK2, UCKL1, ULBP3, UMPS, UPF3B, UPRT, UQCC1, UQCRC1, URB2, USP14, USP33, USP36, USP47, UTP6, VASP, VCP, VPS37A, VPS4A, VWA3B, WBP4, WDHD1, WDR26, WDR33, WDR55, WFS1, XIAP, XPR1, XRN1, XRN2, YIPF3, YIPF4, YOD1, YWHAZ, ZC3H18, ZFYVE26, ZMYM2, ZMYM4, ZNF143, ZNF326, ZNF512B, ZNF629, ZNF654, ZNF669, ZNF768, ZNHIT6, ZSCAN16

Column: mmc16.xlsx-Supplementary_Table_15A-Supplementary_Table_15A_List_of_gene_names_in_segments_of_Venn_diagram_in_Figure_11
Caption: by both mimic and inhibitor whose mRNA was found in patient samples (Figure 11, **Tables S15**)  Table S15. S15A: List of gene names in segments of Venn diagram related to Figure 11. S15B) RNA-Seq data for human endometrial biopsies for mRNAs matching 1,192 proteins changed in response to miR-340-5p mimic, related to Figure 11. S15C) RNA-Seq data for human endometrial biopsies for mRNAs matching 267 proteins changed in response to miR-340-5p inhibitor, related to Figure 11. S15D) RNA-Seq data for human endometrial biopsies for mRNAs matching 59 proteins changed in response to miR-340-5p mimic AND inhibitor, related to Figure 11.15A: List of gene names in segments of Venn diagram related to Figure 11.15B) RNA-Seq data for human endometrial biopsies for mRNAs matching 1,192 proteins changed in response to miR-340-5p mimic, related to Figure 11.15C) RNA-Seq data for human endometrial biopsies for mRNAs matching 267 proteins changed in response to miR-340-5p inhibitor, related to Figure 11.15D) RNA-Seq data for human endometrial biopsies for mRNAs matching 59 proteins changed in response to miR-340-5p mimic AND inhibitor, related to Figure 11
Genes (69): AARS1, ACACA, ADPRS, ATP5F1C, ATP5IF1, BUD23, CCN1, CEMIP2, CERT1, CIP2A, CYBC1, CYRIB, DCAF1, DENND11, DIPK2A, EFL1, ELOC, FHIP2A, FHIP2B, GLIPR2, GON7, H1-3, HDHD5, HIKESHI, HPF1, ITPRID2, KIFBP, KIRREL1, LRATD2, MACO1, MCRIP1, MIGA1, MOGS, MRPL45, MRTFB, MT-ATP8, MYO19, NSD3, OGA, OTUD7B, PAXX, PCLAF, PIP4P1, POGLUT2, QARS1, QTRT2, RAMAC, RBP2, RETREG2, RIOX2, RPS2, RTF2, RUSF1, SELENON, SELENOT, SQOR, SUN1, TEDC1, TIMM29, TLCD4, TOMM70, TPM1, TRIR, UFD1, UQCC4, UTP11, UTP4, ZCCHC3, ZNHIT3

Column: mmc16.xlsx-Supplementary_Table_15A-Unnamed_1
Genes (27): ARPIN-AP3S2, ATP5PF, CARD19, CENPX, CIAO2A, ELP1, ERG28, GALK1, GRAMD2B, H2BC12, INTS6L, NIBAN1, OTULINL, PABIR1, PACC1, PEDS1, PRXL2B, PTPA, PYCR3, RNF115, SARS1, SEC22B, SGO1, STK24, TEDC2, TMEM267, UTY

Column: mmc16.xlsx-Supplementary_Table_15A-Unnamed_3
Genes (7): GFUS, HEXD, INTS14, MT-ND5, NUDT18, ORAI1, TSPYL1
